Paper: PMC12615623
Source: Rummagene, which extracts columns of genes from supplementary tables. Genes are given as human symbols even where the study used another organism, and not in the table's order.

Column: 41598_2025_Article_15718.nxml-Table_2-FormulaNo
Genes (9): F5, F10, F9, F12, F3, F11, F7, ATP5PF, F2

Column: 41598_2025_Article_15718.nxml-Table_4-Target
Genes (10): ESR1, STAT3, AKT1, PPARG, HSP90AA1, BCL2, IL1B, SRC, EGFR, TNF
